Paper: PMC3708589
Gene lists read by software from the paper's tables and supplementary files (Rummagene). Names were converted to human gene symbols, whatever the organism studied; row order is not kept.

Column: bjc2013280a.nxml--Protein_kinases
Caption: (Noonan et al, 2007). Some potential molecular targets for chemopreventive agents are shown in **Table 2**  Selected molecular targets of potential chemopreventive agents (effects may be tissue and cell specific as well as dose dependent)IκBα kinaseEGFRHER2AKTJAK2TYK2JNKPKCSrcPKA
Genes (7): AKT1, EGFR, ERBB2, JAK2, MAPK8, PRRT2, TYK2
